Gene lists read by software from the paper's tables and supplementary files (Rummagene). Names were converted to human gene symbols, whatever the organism studied; row order is not kept.

Genes (7): GAPDH, HSP90AB1, IL17A, MAPK1, MAPK3, MMP3, S100A9
Column: medi-102-e33634.nxml--Gene
Caption: NanoDrop 2000 spectrophotometer (Thermo Fisher Scientific, Waltham, MA). Among them, A260/A280 was controlled between **1**  Primer sequencesGAPDHRS100A9MAPK3MAPK1MMP3IL-17AHSP90AB1

Paper: PMC10145720
